Source: Rummagene, which extracts columns of genes from supplementary tables. Genes are given as human symbols even where the study used another organism, and not in the table's order.

Genes (10): ATP5F1B, GAPDH, B2M, HPRT1, SDHA, TOP1, ACTB, RPLP0, PGK1, HMBS
Column: pone.0069210.s013.doc-0-Gene; pone.0069210.s014.doc-0-All_fetuses; pone.0069210.s014.doc-0-Unventilated_fetuses; pone.0069210.s014.doc-0-Ventilated_fetuses; pone.0069210.s014.doc-0-SHAM_and_unoperated_fetuses; and 4 more
Caption: 0.81; P < 0.001. Associations between HMBS and the other HKGs were the weakest (**Table S5**)  Bivariate Pearson’s correlation coefficients between the ten housekeeping genes based on raw Cq values obtained for all samples (n = 43).(DOC)  Click here for additional data file

Genes (11): DBN1, FBLN5, ELN, ITGB1, LOX, MMP14, TIMP1, MMP2, ITGA6, TIMP2, TNC
Column: pone.0069210.nxml--Gene
Caption: mechanism [57]. Correlations were therefore established to highlight potential functional links between target genes (**Table 4)**  Bivariate Pearson’s correlation coefficients between the eleven target genes based on normalized mRNA levels obtained for all ventilated samples (n = 22)ELNLOXFBLN5TNCDBN1ITGA6ITGB1MMP2MMP14TIMP1TIMP2

Paper: PMC3698086
